Gene lists read by software from the paper's tables and supplementary files (Rummagene). Names were converted to human gene symbols, whatever the organism studied; row order is not kept.

Genes (11): BAZ2A BTBD7 CBX3 HSPE1 MATR3 MCTP2 MFF MSL1 PCMTD1 SKA3 TYRO3
Column: ncomms12989-s3.xlsx-merged_ctx-Unnamed_4
Caption: Supplementary Data 2Overview of all interchromosmal structural variants

Genes (47): ABO APOBR ATP6V1A BACH2 CARMIL1 CDH13 CEP63 CETP CLIC4 CREBRF DACH1 DIPK1A DOCK7 EXO1 GALNT2 GPLD1 HDLBP HELQ IGF2BP2 JAZF1 LYG2 MANBA MSRB3 MUC22 MYO9A NFATC3 NOS1AP NRBP1 NRXN3 PDE1C PEX5 PLCL1 POLG RNF212 SBF2 SCAMP3 SEMA3A SFMBT1 SLC2A9 SPIRE2 SUPT3H THADA TMCO1 UCK2 ULK4 WDR36 ZNF311
Column: ncomms12989-s7.xlsx-Sheet1-Unnamed_4; ncomms12989-s7.xlsx-Sheet1-Unnamed_7
Caption: Supplementary Data 6List of 115 GWAS hitSNPs significantly in LD with GoNL deletions

Paper: PMC5059695
